Paper: PMC6277648
Source: Rummagene, which extracts columns of genes from supplementary tables. Genes are given as human symbols even where the study used another organism, and not in the table's order.

Column: jcav09p4547.nxml--HDAC
Caption: pathological grade (Table 6 and Table 7) and TP53 mutation (Table 8 and Table **9**)  Correlation of HDAC mRNA expression with progress free survival in different TP53 mutation status ovarian cancer patientsHDAC1HDAC2HDAC4HDAC5HDAC11
Genes (5): HDAC2, HDAC1, HDAC5, HDAC11, HDAC4
